Gene lists read by software from the paper's tables and supplementary files (Rummagene). Names were converted to human gene symbols, whatever the organism studied; row order is not kept.

Genes (219): ABCA1, ABCG2, ACOD1, ADAM12, ADAM8, ADAMTS1, ADAMTS17, ADAMTS18, ADGRG2, ADRB1, AGAP2, APLNR, APOA1, APOA4, APOB, APOL1, AQP3, ARL5B, ASAH1, ASB2, ASGR2, ATOH8, ATP1B1, AVPR2, AXIN2, BATF, BCHE, BCL3, BFSP2, C2, C3, C5, C7, C8G, C9, CA2, CAMK1, CAMK2B, CASP7, CASR, CBR1, CD109, CD180, CD200, CD34, CDH12, CDH23, CEBPA, CEBPD, CES2, CFB, CFI, CGAS, CH25H, CHST11, CLCA4, CMKLR1, CNTF, COMT, CP, CPB2, CPN2, CPXM1, CREM, CTRL, CUBN, CXCR4, CYP1A1, CYP7A1, CYP8B1, DAB2, DCK, DDX43, DIO3, EDAR, ENDOD1, ENPP2, ENPP7, EPO, F2, F7, F8, F9, FGA, FGB, FGG, FKBP11, FOSB, FOSL1, FOSL2, FTH1, FZD3, GC, GCK, GFI1, GHSR, GLI2, GLI3, GNB5, GP9, GPD1, GPR132, GPR4, GPR84, GPR88, GYPC, GZMB, HABP2, HBEGF, HGF, HMGA2, HPGD, HSPA13, HSPB7, IGF2, IL11, IL13RA2, IL1B, IL22RA2, IL4I1, IL6, IPO8, ITGA3, ITGA6, ITLN1, JUNB, KCNAB3, KCNE4, KEL, KLF1, KLF4, KRT2, LGALS3BP, LGALS9, LMX1A, MAFA, MAP3K15, MASP2, MCL1, MIOX, MMP11, MMP13, MMP3, MUC2, MX1, MYL7, NAMPT, NAV1, NDEL1, NDST4, NECTIN3, NFKBIA, NGFR, NOCT, NOG, NOS2, NPAS2, NPPC, NPY1R, NR1D1, NYX, PCSK5, PDGFA, PGF, PITX2, PLAAT3, PLG, POMC, PPP1R3A, PROC, PROM1, PSMB7, PSME4, PTGER2, PTGES, RAB20, RAB34, RAB37, RAB38, RASGRF2, RBP4, RCVRN, RDH12, RGS3, RGS9, RIBC2, RPRM, RSAD2, RXFP1, SCN4B, SDC4, SELP, SEMA3F, SHANK2, SLC16A3, SLC25A38, SLC25A48, SLC35A2, SLC52A3, SMU1, SNX20, SPG21, SST, STAT1, STOM, TBX20, TESK1, TF, THBS1, TIMP3, TLR5, TMPRSS2, TNF, TNNI1, TOB1, TRIM35, TSPAN18, UBC, VTN
Column: mmc2.xlsx-Sheet1-Unnamed_8
Caption: Supplementary material

Genes (62): ADCY1, ADCY2, ADCY3, ADCY5, ADCY6, ADCY7, ADCY8, ADCY9, AKT1, BCAR1, CCL11, CCL19, CCL20, CCL25, CCL3, CCL8, CCR4, CCR5, CCR6, CCR7, CCR9, CDC42, CRK, CXCL11, CXCL12, CXCL13, CXCL14, CXCR3, CXCR4, CXCR5, DOCK2, FOXO3, GRB2, GSK3A, GSK3B, ITK, JAK2, JAM2, JAM3, PAK1, PARD3, PREX1, PXN, RAC1, RAC2, RAP1A, RAP1B, RASGRP2, RHOA, ROCK1, ROCK2, SHC1, SHC2, SHC3, STAT1, STAT3, STAT5B, TIAM1, VAV1, WAS, XCR1, XYLT2
Column: mmc10.xlsx-Sheet1-File_10_Information_of_the_transcripts_identified_as_homologous_to_molecules_involved_in_the_chemokine_signaling_pathway
Caption: Supplementary material

Genes (33): AKT1, CASP8, CCL3, CTSK, CXCL8, FADD, IFNAR1, IL12A, IL12B, IL1B, IL6, IRAK1, IRF3, IRF5, IRF7, JUN, MYD88, RAC1, STAT1, TBK1, TICAM1, TIRAP, TLR1, TLR2, TLR3, TLR4, TLR5, TLR7, TLR8, TLR9, TOLLIP, TRAF3, TRAF6
Column: mmc7.xlsx-Sheet1-File_7_Information_of_the_transcripts_identified_as_homologous_to_molecules_involved_in_the_Toll-like_receptor_signaling_pathway
Caption: Supplementary material

Genes (20): C1QA, C1QC, C1R, C2, C3, C4A, C5, C5AR1, C6, C7, C8A, C8B, C8G, C9, CD46, CD59, CFH, MASP1, MASP2, MBL2
Column: mmc9.xlsx-Sheet1-File_9_Information_of_the_transcripts_identified_as_homologous_to_molecules_involved_in_complement_cascades
Caption: Supplementary material

Paper: PMC5226849
